Source: Rummagene, which extracts columns of genes from supplementary tables. Genes are given as human symbols even where the study used another organism, and not in the table's order.

Genes (5): MUC5B MUC6 MUC5AC MUC2 MUC1
Column: pone.0081706.pdf-1-Primary_antibody

Paper: PMC3847161
